Gene lists read by software from the paper's tables and supplementary files (Rummagene). Names were converted to human gene symbols, whatever the organism studied; row order is not kept.

Genes (5): C2, C3, C4A, C5, C6
Column: main.nxml--Model
Caption: estimates 1 to 6 classes. The best models were selected for the three categories. **Table 3**  Model fit statistics for latent class analysis models specifying one to six classesC1C2C3C4C5C6

Paper: PMC9951088
